Gene lists read by software from the paper's tables and supplementary files (Rummagene). Names were converted to human gene symbols, whatever the organism studied; row order is not kept.

Genes (9): FGF17, FOXP1, FOXP2, ISL1, LMX1A, MEIS2, OTX2, SOX2, TFAP2B
Column: elife-42388-supp3.docx-0-Antigen
Caption: List of antibodies, primers used in the current study.Lists of primary and secondary antibodies used in the current study

Paper: PMC6382353
